Paper: PMC8479658
Source: Rummagene, which extracts columns of genes from supplementary tables. Genes are given as human symbols even where the study used another organism, and not in the table's order.

Column: btab173_supplementary_data.pdf-6-Capture_target
Caption: **Supplementary data**  Click here for additional data file
Genes (5): CTCF KLF4 NANOG POU5F1 RAD21
